Paper: PMC11427391
Gene lists read by software from the paper's tables and supplementary files (Rummagene). Names were converted to human gene symbols, whatever the organism studied; row order is not kept.

Column: fcimb-14-1458913.nxml-Table_1-Targets; fcimb-14-1458913.nxml-Table_2-Targets; fcimb-14-1458913.nxml-Table_7-Targets
Genes (6): PTGS2, HSP90AA1, GSTP1, PCNA, SOD2, MAPK3

Column: fcimb-14-1458913.nxml-Table_6-Target_name
Genes (10): GSTP1, HIF1A, PCNA, IL6, XRCC1, HSP90AA1, MAPK3, TGFB1, PTGS2, SOD2
